Paper: PMC10600207
Gene lists read by software from the paper's tables and supplementary files (Rummagene). Names were converted to human gene symbols, whatever the organism studied; row order is not kept.

Column: 41467_2023_42458_MOESM4_ESM.xlsx-Fig_5-Unnamed_0
Caption: Source Data
Genes (5): PSPH SLC3A2 PHGDH PSAT1 SLC7A5

Column: 41467_2023_42458_MOESM4_ESM.xlsx-Suppl_Fig_2-Unnamed_0
Caption: Source Data
Genes (5): PSAT1 TP53 MYC SLC7A5 SLC3A2

Column: 41467_2023_42458_MOESM4_ESM.xlsx-Suppl_Fig_3-Unnamed_0
Caption: Source Data
Genes (6): SLC3A2 SLC1A5 PHGDH PSAT1 SLC7A5 PSPH
